Paper: PMC12177960
Source: Rummagene, which extracts columns of genes from supplementary tables. Genes are given as human symbols even where the study used another organism, and not in the table's order.

Column: 12951_2025_3483_MOESM1_ESM.docx-0-Gene
Genes (7): CD34 DLL4 ENO2 HES1 HK2 KDR NOTCH1
